Paper: PMC10806268 (part 154 of 167)
Source: Rummagene, which extracts columns of genes from supplementary tables. Genes are given as human symbols even where the study used another organism, and not in the table's order.

Column: mmc5.xlsx-h_all_v2022_1_Hs_symbols-Unnamed_1105
Genes (119): ADTRP, ANGPTL6, ANTXR1, ANXA9, APTX, ATP7B, ATRAID, AXL, BAIAP2L2, BMI1, BTG2, CACNG7, CALB1, CAMK2N1, CAMK4, CCDC8, CCL11, CD19, CELF4, CFLAR, CREB3L1, CXCL9, EDA2R, EFCAB7, EIF2B5, ELAPOR1, FZD4, GFI1B, GLP2R, GOLGA8J, GTPBP6, HIP1R, HP, HYAL2, IL20RB, IMMP2L, IQGAP1, KCNH7, KRTAP5-9, LAMTOR4, LGR4, LRIG2, LRRC8A, MAPK1, MAPK3, MAPK7, MARCHF7, MED1, MTMR3, MXD3, NKD1, NOL3, NR1H2, OR51G1, PBX4, PGLYRP1, PID1, PKIB, PLAAT1, PLXNA4, PPARA, PPP4C, PRKCD, PRKCZ, PRL, PRUNE1, PSMA4, PTEN, PTPRD, RAB27B, RABGGTB, RALA, RCSD1, REEP4, RFC4, RIOK2, RNF31, RPL23, RPS3, RPS7, RRAS, SCARB1, SCGB1A1, SEC13, SEMA4G, SHH, SIRT6, SLC25A2, SLC41A2, SLC8A3, SLF2, SLIT2, SMARCD1, SOD2, SPOCK2, SRD5A2, STK4, SYN1, TAF10, TBX4, TGFBR1, THBS4, TNFSF14, TNKS, TRAF4, TRIB3, TRIM27, TRIM39, TRPV4, UPP1, UQCRFS1, VAMP2, VCP, VPS11, YARS1, YTHDC2, ZFTA, ZNF398, ZNF770

Column: mmc5.xlsx-h_all_v2022_1_Hs_symbols-Unnamed_1106
Genes (120): ADAMTS1, ADAMTS3, AKIP1, AKR1D1, ANXA9, ATF7IP, AVPR2, AZGP1, BAG1, BANK1, BCL10, BCL2, BRIP1, CALB2, CAMK2A, CAND1, CAPN2, CCL13, CCNB1, CDK5R1, CEP72, CERS5, CPEB4, DAG1, EFTUD2, ESRP1, ETNK1, EZR, FNIP2, FOXN1, FZD7, GOLGA8T, IMMP2L, KIF13A, LCMT2, LGSN, LMO4, LRRC19, LYRM4, MAGI2, MAPK3, MARCHF4, MARCHF7, MCFD2, MCTP2, MGAM, MIDN, MIS18BP1, MIXL1, MKNK1, MLH1, MRFAP1L2, MTDH, MYDGF, MYOCD, NR1H2, OR11H2, ORAI1, PDE2A, PLA2G6, PPARD, PRDM12, PRKCD, PRKDC, PRLR, PRNP, PRSS56, PRX, PSMA5, PTPN11, PTPRN, RAB11B, RABIF, RAC1, RALB, RAMAC, RFC5, RGS11, RGS2, RIPK4, RNF103, RPS15, RRAS, RREB1, RRN3, RRP36, SAV1, SINHCAF, SKIL, SLC25A14, SLC38A4, SLC49A3, SLC9A1, SMARCC2, SMARCD2, SOCS6, SOS1, ST6GALNAC1, STK11, SYP, TAC1, TAF12, TCF7L1, TCIM, TCL1B, TGFBR2, THAP7, THPO, TNFSF18, TNK1, TNKS2, TRIM34, TUBB3, UQCRH, UROD, USF1, ZDHHC16, ZNF704, ZNF793, ZSCAN2

Column: mmc5.xlsx-h_all_v2022_1_Hs_symbols-Unnamed_1107
Genes (119): ACP4, ACTB, ADAM15, ADAM17, ANO1, AP3B1, ARHGAP21, ASAP2, ATAD1, ATP13A4, BAG4, BMP2, BOLL, BRCA1, BUD31, CAMK2D, CASP1, CCL14, CD83, CDCA4, CIRSR, CLEC5A, CLIC3, CNOT6, CPAP, DLG5, DUOX1, ERBIN, FAM20B, FRMD7, FUBP3, GDE1, GMPPB, GOLGA8K, GPRC5A, GPRC5D, HJURP, IFI27L2, INTS13, ITGB3, KHSRP, LRFN3, LRRC8C, MAD1L1, MAP2K1, MAP3K7, MAPK11, METTL14, MMP12, MND1, MOCOS, MRPL47, MXD3, MYOCD, NOG, NOL3, OBSCN, OR51B4, PARD3, PLEKHA1, PLEKHN1, PLPPR4, PPARG, PRKCB, PRKCE, PRNP, PSMA6, PTPN12, PTPRN2, RAB5C, RAC1, RAC2, RAP1A, RASAL3, RASSF7, RECK, RGS2, RGS4, RGS9, ROBO1, RPL23, RPS20, RREB1, RXRA, SEPTIN5, SIDT1, SLC18A1, SLC26A6, SMARCD3, SMC1A, SOX1, SRCIN1, SRGAP2B, STXBP1, SYT1, TGFBR3, THY1, TMEM67, TMEM9B, TNFRSF19, TRAPPC2, TRPV5, TSHZ3, UBQLN4, USF2, USP1, USP7, UTRN, VDR, VIM, WASF1, WNT16, XAF1, YEATS4, ZFP64, ZNF304, ZNF383, ZNF592, ZNF594

Column: mmc5.xlsx-h_all_v2022_1_Hs_symbols-Unnamed_1108
Genes (118): ABCC8, ACP5, ACTB, ADCK1, ADIPOQ, APBA3, ARHGEF7, ASCC2, ATP13A4, AZGP1, AZIN1, BCAR1, BDKRB1, CACNA2D3, CALCA, CALM2, CCAR1, CCL15, CCNK, CENPN, CHFR, CYP26B1, EIF4EBP3, EMILIN2, FEZF2, FIG4, FNIP1, GORAB, GPR137, GPRC5D, GRK1, HMGA2, HORMAD1, KDM6A, KLF9, LANCL2, LBX2, MACIR, MAP2K2, MAPKAPK2, MASTL, MCM10, MEIS3, MNDA, MRAP, MS4A1, MYDGF, NAA10, NCOA3, NHERF1, OR51B2, PDE4D, PECAM1, PKD2L1, PPIA, PRKCI, PROK1, PRP4K, PRR7, PSMA7, PTCD3, PTGFR, PTPRA, PTPRO, RAB7A, RAC2, RAC3, RAP1B, RCE1, RGS4, RIC1, RNF111, ROCK1, RS1, RXRA, RXRB, SCRT1, SEC22C, SEL1L, SELENOS, SEPTIN4, SESN2, SKP1, SLAMF1, SLC2A1, SLC6A15, SLIT2, SLN, SMARCE1, SMPD3, SMURF2, SOX2, SPNS1, SPTBN4, SREBF1, SYT3, SYT4, SYT7, TAF3, TARBP2, TEAD2, TENT5C, TGM2, TIE1, TNFRSF14, TRPV4, TUBB8, UVRAG, VCP, VEGFA, WAS, WASL, WFDC8, WNT3A, XPO5, XYLB, ZBTB2, ZNF669

Column: mmc5.xlsx-h_all_v2022_1_Hs_symbols-Unnamed_1109
Genes (119): ACTB, ALX1, ARID1A, ATP6V1E2, AXL, BDKRB2, BEND3, BICD1, BMP4, BRINP2, BRIP1, BRK1, CAPN3, CASP4, CASP8, CCAR1, CCNB1, CD1D, CD22, CD40, CDC20, CDK5RAP2, DCTN5, DDRGK1, DHTKD1, DMAP1, DPM2, EZR, FAR1, FUBP3, GFPT2, GLYR1, GPATCH4, H2AC25, H4C15, HAO1, HDAC10, IKBKE, IL17RB, IRS2, KIF3B, LGMN, LGR5, LGR6, LRRC8A, LRRC8D, MACROH2A1, MAP2K3, MBTD1, MED9, MOG, MRPL20, MYO1G, NDFIP1, NOG, OR4C5, PAK5, PCYOX1L, PDGFC, PHF12, PIAS4, PINK1, PIP4P1, PLAA, PPIA, PPM1F, PRKD1, PSEN1, PSMB4, PSMD1, PTGIS, PTPRE, PVALB, RAB6C, RAD23A, RAF1, RARA, RBM8A, RGS7, RHCG, RIC3, RIPK2, RNASEL, ROS1, RSU1, RXRB, RYR2, SEC16B, SEMA5A, SETD4, SIAH1, SLC37A3, SMO, SOCS3, SOX3, SOX7, SPHK2, SREBF2, SRGAP2C, SYT4, SYT5, TAF1, TBXA2R, THBS1, TLR3, TMEM175, UBE4A, UBXN6, UGGT1, UTY, VCAM1, VHL, WDFY1, WIPF1, WNK1, WNT3A, WWC3, ZFYVE19, ZNF559

Column: mmc5.xlsx-h_all_v2022_1_Hs_symbols-Unnamed_1110
Genes (117): ABCE1, ACE2, ACOT13, ACTR8, AHI1, AKIRIN2, ANKHD1, ARHGAP44, ATAD2B, ATG16L1, ATP5MC1, AVPR1A, BCL10, BCL2, BCR, BDNF, BMP4, BRIP1, BRK1, CAPZA1, CCDC62, CCL16, CD1A, CD200, CD27, CDC42BPG, CDC42SE1, CLIP2, CRLF1, CYP4F12, DLGAP3, DPF3, EIF3A, EIF5A2, EZR, FADD, FAM234B, GDF3, GOLGA6C, GSDMB, GTF2F2, HES6, HOPX, HS3ST4, HVCN1, IQGAP1, KIF20B, KLF16, LIMD1, LMF2, LONP1, MAP2K1, MAP2K5, MAPK1, MCU, MLIP, MUC13, NAV3, NSMCE4A, OTULIN, PLXNA3, POLDIP3, POLR1B, PPHLN1, PRKCB, PRKCD, PROX1, PSMB1, PTH, PTPN9, PTPRK, RAD23B, RAG1, RALA, REEP6, RELN, RGS7, RHAG, ROGDI, RPL17, RXRG, S100A8, SEMA3G, SEPTIN11, SKP2, SLC25A11, SLC25A33, SLC44A2, SLC4A2, SNAI1, SNX16, SOCS5, SOX4, SSPN, ST6GAL1, STAR, TAC1, TACR2, TAF7, TCAP, THBS2, TLR4, TLR9, TRIM15, TRIR, TRRAP, TSGA10, TXNIP, UXT, VAMP3, VCP, VDR, VIP, WDR73, ZBTB4, ZDBF2, ZNF484

Column: mmc5.xlsx-h_all_v2022_1_Hs_symbols-Unnamed_1111
Genes (119): ACTA1, ADAM17, AIMP1, AKAP12, AKNA, AXIN1, BEND3, BMP5, BTAF1, CACNG8, CAMK2N2, CAPZA2, CASP9, CAV1, CCL17, CCND2, CD14, CD1B, CD27, CD28, CDK5RAP2, CHID1, CHM, CHRNA9, COA8, CSRNP2, DDA1, DEFB103B, DHX35, DNAJB12, EIF3B, FBXO44, FCHSD1, FOXN1, FZD3, GLIS2, GOLGA6D, GPR108, H2BC12L, HS3ST3B1, IKBKG, IQSEC1, KIF20B, KIRREL1, KLF16, LGMN, LY6G6D, MACROH2A2, MAP2K5, MAP2K7, MAP3K7, MAPK3, MOV10L1, MRC1, NAGK, NAT8, NOA1, NRP1, NSUN2, OR52N1, P2RY12, PCGF6, PCID2, PDGFA, PDHA1, PIP4K2B, PKN1, PLEKHN1, PPID, PRRT1, PSEN1, PTGS2, PTPN11, RAD51, RAG2, RAN, RAPGEF2, RDX, RELCH, RHAG, RHCE, RIOK3, RPL11, RTP4, S100A1, S100A12, S100A9, SAFB, SCN3B, SLC13A2, SLC1A1, SMURF1, SNCA, SOD1, SOX5, SRGAP2, STARD13, STAT5B, SYTL1, TACR1, TCIM, THAP1, TMEM126B, TMEM259, TMSB4X, TNRC6C, TOMM20, TSPO, TWNK, UBQLN4, USP44, VDAC1, VIP, VPS72, WFS1, WIPI1, WT1, XPO1, ZNF622

Column: mmc5.xlsx-h_all_v2022_1_Hs_symbols-Unnamed_1112
Genes (118): ACTN4, AIP, ALKBH5, ANGEL2, ANP32E, ATRIP, BAIAP2L1, BATF3, BMP2K, BTK, CACNG7, CAPZB, CASQ1, CAV3, CCDC25, CCL18, CCNF, CD28, CD47, CD74, CDC7, CDK5R2, CDYL, CELSR1, CHD8, DERL3, EIF1AD, EIF2AK2, EIF3C, GID4, GOLGA8M, GPR52, H2AX, H4C15, HS3ST3A1, IFIT1B, IGSF21, IL26, IL33, IL36R, ITGB1BP1, JMJD4, KL, LIPT1, MBTD1, MCTP1, MEIS3, MIXL1, MOAP1, MUC13, NCF1, OR2S2, OR5AL1, PHC3, PKN2, PLA2G6, PMEPA1, POR, PRKCE, PRKCZ, PRKDC, PRL, PSMB2, PTPRB, PXN, QRICH2, RAG1, RANBP2, RAP1A, RECK, RELN, RET, RGN, RHCE, RHD, ROCK1, RPL14, RPLP1, S100A10, S100A13, SALL2, SAMD4B, SERPINB3, SFMBT2, SH3RF1, SIRT6, SLC23A2, SLC6A4, SMARCA5, SNAP25, SNX6, SORL1, SOX1, SOX9, ST3GAL4, SULT1E1, SYNGAP1, TACR3, TAF9, TBX1, TEAD2, THPO, TMEM175, TMEM214, TNF, TP53INP1, TREM2, TRIM62, TRPV1, TSEN2, USP8, VAC14, VDAC2, WDR12, WNT1, XBP1, YES1, ZNFX1

Column: mmc5.xlsx-h_all_v2022_1_Hs_symbols-Unnamed_1113
Genes (118): ABRAXAS1, ADGRG1, ASIC3, ATP6V0D1, AUH, B2M, B9D2, BAALC, BANF1, BBS2, BMERB1, BMP3, BMP6, BNIP1, BRIP1, BTRC, CASQ1, CASQ2, CBX2, CCL19, CD1C, CD80, CD81, CDC42, CEACAM1, CNTN2, CREB3L3, DHX33, DUSP22, EIF2AK4, EIF3D, ELL, ELOVL4, EOMES, ERBIN, ERI1, EXOC1, FZD4, GJA9, H4C14, HS3ST2, HVCN1, IL33, ISL2, ITLN1, ITM2B, KIR2DS1, KLF10, KLHL12, KLK6, LGALS7B, LMBR1L, LRRC46, MAPK7, METTL14, MIEF1, MOSPD1, NHERF1, OR10G6, PACC1, PDCL3, PDGFB, PDHA2, PIWIL2, PPM1F, PRDX2, PRKCG, PRKD1, PRKDC, PSMB3, PTPRD, QRICH1, QSOX1, RAB1A, RANBP2, RANGAP1, RAP1GAP, REPS1, RFX2, RHD, RNF185, ROCK2, ROS1, RPS2, S100A11, SAA1, SALL1, SEC24C, SLC25A19, SLC9A1, SOCS2, SORBS2, SOS1, SOX10, SOX14, SOX2, SOX6, SUCNR1, TBX18, TBX2, THAP12, TINAGL1, TNFAIP3, TNFSF11, TREM1, TRERF1, ULK1, UQCC2, VARS2, VDAC3, VPS13C, WFS1, WNT5A, YY1, YY1AP1, ZBTB26, ZFP36, ZNF548

Column: mmc5.xlsx-h_all_v2022_1_Hs_symbols-Unnamed_1114
Genes (118): ACVR1B, ACVR2B, ADIPOQ, APTX, ASH1L, ATR, AVPR1B, AXL, B2M, BAD, BARHL1, BEST1, BMP7, CACNA2D4, CALM3, CALR, CASP8, CCL20, CCL5, CCND3, CD24, CD84, CD86, CDH1, CFLAR, CNTNAP1, CPLX3, CREB3L1, CYFIP1, DMAP1, DPP8, DTNBP1, EIF2AK3, EIF3F, EPPK1, EXOC2, FOXJ2, GADD45GIP1, GBA2, GNPAT, GPRC5A, HCN2, HS3ST1, JPH4, KAT8, KIF23, KLF7, LARP1B, MAPK1, MAPK8, MTMR4, MYO18B, NIBAN2, NSD2, OGT, OR4F5, OTUD7B, OVOL2, PAK6, PDGFRA, PDHB, PHF10, POLB, PRIM1, PRL, PRR5, PSEN1, PSMB4, PTPN6, PTPRF, PYM1, RAB3A, RANGAP1, RAP1GDS1, RAPGEF2, RARA, RASSF2, RBSN, RFX3, RHOT2, RNF20, RPP25, RPS3, RSAD2, SAA1, SARS1, SECISBP2, SERPINB3, SF3B5, SH3PXD2A, SLC12A8, SLC16A1, SLC16A3, SLC25A19, SLC5A7, SLC7A1, SLF1, SOAT1, SOS2, SOX11, SOX3, SPTBN2, SULT1A2, SYNDIG1, TARM1, TBCC, TIAM1, TMBIM6, TNFRSF1A, TNRC6C, TRIM25, TRIM56, UPF3B, VPS11, WNT10B, ZFP37, ZIC4, ZNF563

Column: mmc5.xlsx-h_all_v2022_1_Hs_symbols-Unnamed_1115
Genes (116): ABHD14B, ACAD11, ADAMTS1, ADTRP, APOM, ASCC2, ATP6V0D1, BAK1, BBS4, BCAR3, BCL11B, BCR, BMPR1A, C17orf75, CACNA1C, CAMK2A, CCL19, CCL21, CD2, CD74, CELA2A, CELF4, CEP44, CITED1, DAZAP2, DHX29, DOHH, DPF1, DUSP22, EIF3G, GLRA3, GPR107, ITM2A, JPH1, KAT2B, KCNK15, KDM3A, KLF4, KRTAP10-7, LGALS9C, LILRA3, LONP1, LXN, MAGEE1, MAPK3, MAPK9, MEPCE, METTL16, MICAL2, MRPL45, MRS2, NCR1, NELFA, NIPSNAP1, NOC2L, NOL3, NUF2, OR2A4, PDK1, PHACTR4, PI4K2A, PIAS4, PIGG, PRIM2, PRKAA1, PRKCQ, PRLR, PROK1, PRR11, PTPRG, RAB3B, RAP2A, RARB, RARS1, RDX, RECQL5, RFX4, RGMA, RGN, RNASEL, RSU1, SART1, SATB1, SCD, SELENOS, SLC12A8, SLC39A13, SLC71A2, SLX1A, SORL1, SOX4, SOX9, SPAST, SRBD1, SULT1A1, TCF7L2, TEK, TERF2, TIE1, TMEM161A, TNXB, TOLLIP, TP63, TRIM39, UPF3A, USP14, VNN1, VTN, WNT3A, XBP1, YTHDF1, ZBED3, ZBTB14, ZNF394, ZNF654, ZW10

Column: mmc5.xlsx-h_all_v2022_1_Hs_symbols-Unnamed_1116
Genes (119): AAAS, AIF1L, AMBRA1, ARHGAP11B, BAIAP2L1, BCS1L, BGLAP, BIRC6, BMP2, BOK, C1QBP, CAMK2B, CASR, CCL21, CCL22, CDK5R1, CER1, CHD7, CTNNBIP1, CTR9, CYB5R5, DCAF6, DCHS1, DEFB103B, DHFR, DHRS7, DUS2, EIF3H, ELP3, FTO, GABRQ, GALNTL6, GRIN2B, HAP1, ITGA8, KIR2DS4, LGR4, LRRTM4, LSM2, MAPK13, MEGF11, MIER1, MSH2, MYOCD, NCOA3, NDUFA12, NELFB, NMI, OR4K1, OTOR, P2RX6, PARP9, PDCD5, PDGFRB, PKNOX2, POLR1B, PPP1R1B, PRKCA, PRKCI, PRNP, PROP1, PRPF4, PTPRM, QRICH1, RAB40C, RAB5A, RAD54L, RAPSN, RARG, RAX2, RB1, RB1CC1, REST, RFT1, RGN, RGS2, RHOF, RNF216, RNF5, RSPO3, RXRA, SARNP, SCT, SEMA3E, SFPQ, SH3BP5, SINHCAF, SLAMF8, SLC11A1, SLC19A1, SLC35F6, SLC9A7, SMYD2, SNCA, SOX10, SOX5, SPOCK1, SPPL2B, SULT1A3, SYAP1, TCF21, TERF2, TGFB2, TMEM258, TMEM67, TMEM9B, TNFSF8, TOMM40L, TP53, TRIM4, VPS4B, WNK1, WNT5A, XDH, ZEB1, ZFX, ZNF207, ZNF444, ZNF644

Column: mmc5.xlsx-h_all_v2022_1_Hs_symbols-Unnamed_1117
Genes (119): ABHD6, ACKR3, ACRBP, ACTB, ADIPOQ, ARID4A, ASAP2, ASS1, ATG12, ATL2, AVPR2, B4GAT1, BCL10, BCL2L1, BMP4, BMPR1B, CACNA1D, CACNG8, CAND1, CASP3, CASP9, CCL1, CCL23, CD1D, CD33, CRTAM, CX3CL1, DDX4, DGKD, DOCK4, DST, ECRG4, EIF3I, EIF4E2, ENPP1, EXOSC4, FASTKD3, FEM1C, FSCN1, GALR3, GFM2, GJA10, GPR137, GPRC5C, H4C12, HCN2, HGS, HIP1R, HOMER2, HS2ST1, IFT88, INO80D, KCNQ4, KIR2DS2, LATS1, MACROH2A1, MAPK8, MESP1, NDRG4, NECTIN4, NHP2, NLRC5, NMUR2, NRIP1, OR6J1, OTUD7B, PDGFC, PDK2, PHLDB2, PIK3R3, PPP1CA, PRDM1, PRDX2, PRKAA2, PRKD1, PROX1, PRPF3, PTCH2, PTPN2, PTPRN, PTPRO, RAB5IF, RAC1, RARRES2, RETN, RGPD5, RIOK2, RPS6KA1, RRAGD, RYK, SCN1B, SETDB2, SLC15A2, SLC33A1, SLC5A7, SLC9A7, SLIT2, SOX11, SOX9, SPG11, SPP1, SULT2B1, TBC1D24, TCF21, TELO2, TFPI, TH, TJP1, TPD52L1, TRMT10C, WNT10B, XPNPEP1, ZAP70, ZCCHC7, ZDHHC4, ZFY, ZNF331, ZNF410, ZNF567

Column: mmc5.xlsx-h_all_v2022_1_Hs_symbols-Unnamed_1118
Genes (116): AKR1C3, ATG5, BAIAP2L1, BDH2, BDKRB1, BEX4, BOD1, C3, CACNA1A, CACNA1S, CACNG7, CALCA, CCKBR, CCL24, CCL3, CCNT1, CD4, CDC6, CEACAM1, CHAF1B, CLOCK, CNIH2, COX4I2, COXFA4, CPAP, CRIPTO, CUL3, CYP4F2, DALRD3, DDIT4, DYRK3, EIF3J, FRMD7, GNL3L, GPR137, H2BC14, HDAC9, HES6, HGS, HOMER1, ITM2A, KCNK15, KYNU, LGALS12, LHX2, MAF1, MAP2K3, MAPK11, METTL3, MST1R, NFATC2IP, NLN, NLRP2, NRXN1, NSMAF, PAK6, PDK3, PEX5, PHAF1, PIH1D1, PLAAT4, PRDM11, PRKAB1, PRKCZ, PRLR, PSMB5, PTK2, PTPRC, PTPRS, RABEP1, RAC3, RBBP4, RIT2, RPS6KA2, RRP9, RSAD2, RYR2, SARS2, SDC4, SEMA4C, SESTD1, SLAMF1, SLC25A33, SLIT3, SNAI2, SNX6, SOD1, SOX10, SOX15, SPAST, SRF, SRSF3, SULT2A1, TGFB2, THY1, TLN2, TLR2, TMBIM6, TMEM126A, TMEM163, TMUB2, TPPP3, TRIM27, TRPV6, TTLL2, TTLL4, TUBB1, TWSG1, TXLNG, WNK4, WNT11, XPO1, ZIC1, ZNF335, ZNF529, ZNF541

Column: mmc5.xlsx-h_all_v2022_1_Hs_symbols-Unnamed_1119
Genes (119): AARS2, ABCC11, ACTB, ACTG1, AKAP6, ARHGEF7, ASB2, ASIC4, ATG12, BABAM2, BATF3, BDNF, BID, BIN3, BMPR2, BRAF, CACNA1B, CALCB, CAPN2, CCL11, CCL2, CD3E, CDC42SE2, CGB5, CHRD, CHRNA10, CPEB4, CRACR2A, CSDE1, CTDP1, CTTNBP2NL, DARS2, DDX27, DDX49, DDX56, EAPP, EIF4ENIF1, EIF4G3, FIZ1, GKN1, H2BC11, H2BC8, HACD1, HCN2, HDAC10, HIP1R, HOPX, HSP90B1, IFT140, IL27RA, KIF14, KIR3DS1, LCOR, LXN, MAP2K3, MAP2K6, MAPK9, MRPL16, MS4A7, MUC7, MYLK2, MYOCD, NCK2, NDEL1, NETO1, NLRP12, NRXN2, PDK4, PHIP, PLEKHA8, PRKACA, PRKCB, PRNP, PSMB6, PTMA, PTPRS, PTPRZ1, RAB11FIP4, RAB13, RAB17, RAB1B, RAF1, RB1, RBBP5, RGPD5, RHBDD1, RNF26, RNF6, ROCK2, RPS6KA3, RRAD, SDCBP, SESN2, SFMBT2, SLC12A9, SLC6A5, SMARCA2, SON, SOX11, SP2, SPHK2, SQLE, TAFAZZIN, TCAF1, TERT, TFAP2B, TGFBR3, TLR3, TMEM161A, TRIM25, UBL5, WNK1, WNK3, WT1, ZIC2, ZNF397, ZNF622, ZNF667, ZNF830

Column: mmc5.xlsx-h_all_v2022_1_Hs_symbols-Unnamed_1120
Genes (116): ACKR3, ACSS1, ACTL8, ADPRS, ARID1A, ARID2, ATRX, BAX, BAZ1B, BCHE, BCKDHA, BCR, BDKRB2, BMP4, BMP5, BUB3, CABP4, CACNA1C, CCDC47, CCL19, CCL25, CCL4, CCNT2, CDC25A, CHCHD5, CLDN5, COX7A2L, DERL1, DMAP1, DMRTC2, DNAJC5, DOT1L, EAF2, EIF4A3, ENPP1, FBXW8, FZD3, GALNT4, H3C8, HMCES, HS6ST1, IL17RB, JAGN1, JAM3, KBTBD8, KIF20B, KRIT1, KRT38, LAPTM5, LMO4, LTB4R2, MAML3, MAP2K7, MAPK8IP1, MAVS, MED10, METTL14, MPND, MTDH, MX1, NLRP12, NMT2, NR2E1, ORAI1, PARP14, PCID2, PDGFC, PLEKHA1, PNPO, PRKACB, PRKG1, PROX1, PRSS2, PSEN1, PURA, RAD51, RBBP4, RHOU, RIT2, ROBO1, ROCK2, RPS6KB1, S100A1, SHANK3, SIGLEC10, SLC67A2, SLK, SMARCA2, SMARCA4, SOX15, SOX9, SP3, SPRY4, SRD5A1, STAT3, SUFU, SYNGR3, TBX20, TBXAS1, TCIM, TFAP4, TGFB1I1, THBD, THEMIS2, TRAF2, TRNAU1AP, TSSK1B, TUBA1A, USP36, USP47, XRCC5, ZC3H11B, ZIC3, ZNF335, ZNF446, ZNF528

Column: mmc5.xlsx-h_all_v2022_1_Hs_symbols-Unnamed_1121
Genes (115): ACVRL1, ASCL3, ATG5, ATP5IF1, AURKA, AURKB, AZGP1, B4GALT4, BAG6, BCHE, BMP5, BOLL, CACNA1D, CAMK2B, CAMKMT, CARD19, CCL24, CCL5, CD36, CD81, CDC25B, CHRNA10, CLDN5, CXCL6, DDX56, DMRTC1, DMRTC2, DST, EIF2AK2, EIF2B4, ENPP3, ENY2, EXOC4, FAM120C, FERMT3, FOSL1, GPRC5A, H2AB1, H3-4, IL33R, KBTBD8, KDM4D, KRT37, LZTS2, MAD2L1BP, MAP1LC3A, MATR3, MEIS3, MIS12, MRPS18A, MTUS1, MX2, NCF1, NCOA5, NEUROD4, NOLC1, OR2S2, ORAI1, OXR1, PAK5, PARP16, PDPK1, PKN1, PLXNA3, POLR3GL, PPARA, PRKACG, PRKCD, PRKG2, PRNP, PSMB3, PSMF1, PTBP2, PTMS, RAP1A, RBBP7, RCC2, RNF103, ROBO2, RPS6KB1, RPS6KB2, RYR1, S100A8, SEMA5A, SENP2, SHARPIN, SLC17A7, SLC7A3, SMARCB1, SMDT1, SOX12, SP100, SRD5A2, SYDE1, SYNGR2, TCAP, TEAD2, TEK, TFPI, TGFB2, THBS1, TNFRSF1B, TOX2, TRAF6, TRAPPC1, TRIM15, TSSK6, UBE2C, VAPB, XPO4, YY1, ZNF2, ZNF333, ZNF573, ZNF823

Column: mmc5.xlsx-h_all_v2022_1_Hs_symbols-Unnamed_1122
Genes (116): ACVRL1, ARPC5L, ATP5MC2, B4GALT3, BARHL1, BBS2, BDKRB1, BEX1, BRSK1, CACNA1E, CALCR, CASR, CASS4, CAV1, CCL11, CDC25C, CDKL5, CENPM, CLSPN, CXCL11, DHX33, DMRTB1, DNAJC3, EIF2B3, ESPN, FBXL15, FOXL2, FXR2, GDF15, GNB4, H2BC6, H4C9, HTR3B, IFT20, IL36G, ING5, INO80, ITGA8, KEAP1, KRT36, LGMN, MAGT1, MAPK1, MAPK8IP1, MARVELD3, MFSD2A, MORF4L2, MRPL43, MRPS10, MYB, MYPN, NAF1, NECTIN1, NKD2, NOA1, OPN4, PCDHGA3, PDP2, PGLYRP1, PLSCR3, PRKCE, PSMB7, PTTG1, RANGAP1, RAP1B, RAPGEF6, RBM4, RINT1, RIPOR2, ROCK1, RPGRIP1, RRM1, RYR2, S100A9, SACK1D, SCYL2, SELENOK, SH3RF1, SIL1, SLC6A9, SLF2, SMARCC1, SMURF1, SNAI1, SOX6, SP1, SPAG1, SRCIN1, SRGAP2C, SRI, STAB2, SUCNR1, SYNGR1, TGFB1, TGFB3, THG1L, THY1, TIPIN, TNF, TPBG, TRIB3, TRPC5, TRPV4, UACA, UBASH3B, UGT1A1, UNC119, USP7, VAPA, VCPIP1, XCL1, YWHAZ, ZNF3, ZNF33A, ZNF527, ZNF804A

Column: mmc5.xlsx-h_all_v2022_1_Hs_symbols-Unnamed_1123
Genes (116): ACSL5, ADM2, ARHGAP39, ARHGEF2, ARL15, ASF1B, B4GALT2, BAG5, BCAR1, BMF, BMP6, BMX, C1QBP, CACNA1F, CCL19, CD151, CD38, CDK1, CHRNA9, CNTNAP4, COQ5, CPLX3, CREBZF, CTAGE9, CTDSP1, CX3CL1, CXCL5, DMRTA2, DNAH7, DUSP22, EIF2B2, EP400, FOXJ2, FSCB, GHRL, GSDMC, H4C6, HAND1, HES7, HGS, HPF1, HTRA1, IFT57, IKBKG, ITCH, KLF11, KLHL12, LACRT, LGMN, LRAT, LRTM2, MAPK3, MDC1, MVP, MYD88, NADSYN1, NKX6-2, NOG, NT5C1A, NUP37, OTUD7B, PAK5, PDLIM4, PINX1, PKIA, PPARD, PRKD1, PSMD10, RAB1A, RAB7A, RAP1A, RAPSN, RBAK, RBM4, RNF128, RP1, RRAD, RTN4, RYK, RYR3, S100A10, SF1, SHCBP1L, SLAMF8, SLC17A6, SLC24A1, SLC43A1, SLC7A3, SLX4, SMAP1, SNRPA1, SP100, SPAST, SPI1, SPSB4, SREBF1, STK11, SYMPK, TGFB1I1, TGFBR1, TH, TNFRSF1A, TP53INP1, TPH1, TRADD, TRMT5, TRRAP, TSC1, TSPYL2, USP6, WDR46, WDR83, ZC3HAV1, ZNF600, ZNF711, ZNF821

Column: mmc5.xlsx-h_all_v2022_1_Hs_symbols-Unnamed_1124
Genes (117): ABHD17A, AHNAK, AKTIP, ARID4B, ASH1L, ATAD1, AVP, B3GALT4, BAG2, BBS1, BCKDHB, C4A, CACNA1S, CAV1, CAV3, CCAR2, CCL21, CCND1, CD3D, CELF4, CORO1B, CPAP, CUL4B, CYP26B1, DDI2, DDX21, DGAT2, DMRTA1, EDF1, EIF2A, EIF2B5, ENTPD2, EOMES, FGF19, GCM1, GINS1, GINS4, GLRA3, GPAM, GTPBP2, H2BC17, IMP4, ITGB1BP1, KCNAB2, KDM2B, KDM4D, KIR2DS5, MAP1LC3B, MAP3K14, MAPK8, MCU, MYO1C, NCOR2, NTN1, NUP133, OVOL2, PAK5, PCYOX1L, PDGFC, PGBD1, PNPLA2, POGLUT1, PPARG, PPP1CC, PRLR, PRR7, PRTN3, PSMB8, RAB23, RAB2A, RAP1B, RARA, RBP4, RGN, RNASEH2B, RP2, RPS6KA5, RYR1, S100A12, S100A6, SAMSN1, SDCBP, SLC16A7, SLC25A33, SLC39A4, SLC8A1, SLC8A2, SLURP1, SMARCC2, SOD1, SPARC, SPHK2, SPOCK2, SPTA1, SRC, SREBF2, STRN, SUPT20H, TEAD2, TGFB2, TGFBR3, THG1L, TLR2, TMEM129, TMLHE, TNFRSF1B, TNFRSF8, TRAF6, TRAPPC11, TSC2, TSPO, TTI1, ULK1, XCL1, ZFP36, ZKSCAN3, ZNF7

Column: mmc5.xlsx-h_all_v2022_1_Hs_symbols-Unnamed_1125
Genes (117): ACKR3, ACSM3, AIFM1, ATG3, B2M, B3GALNT1, BBS4, BCAR3, BCL2, BLM, BMP7, BRCA1, C4B, CACNA2D1, CAMK1, CARMIL3, CBR1, CCL25, CCNA2, CCND1, CD4, CH25H, CHD8, CHMP6, CMPK1, CRTAM, CX3CL1, CXCL12, DDA1, DHRS3, DNAJC30, EIF2AK3, EXOSC5, FASTKD3, GARIN1B, GNA14, GPR157, H2AC13, H2AJ, H3C6, HAMP, HNRNPLL, IL38, ITGB1BP1, KCNAB3, KIF18A, KIF1A, KIR2DL5A, KLF4, LMOD3, LRIG2, MACROH2A1, MAP2K1, MAPK12, MCEE, MED1, MED29, NAIP, NAT10, NDFIP1, NEUROG2, NMUR2, NOL8, NR1D1, PDLIM4, PECAM1, PEX5, PPP2R2D, PRKCQ, PSEN1, PSMD2, PTCH1, PTPN1, PUM1, PYM1, QKI, RAB3B, RALGAPB, RAP1GAP, RARG, RDX, RGMA, ROCK1, RPGR, RTN2, RUNX1, SEC24D, SHANK3, SLC22A23, SLC28A2, SLC35B4, SLFN12, SMARCD1, SORD, SPI1, SPIRE2, SPTAN1, SRP9, STX3, SYN3, TENM3, TGFB3, THBS1, THRA, TLR3, TNFSF15, TNXB, TRPC7, TSG101, TSSK1B, ULK4, VAC14, VN1R1, ZBTB37, ZFP37, ZNF724, ZNF8

Column: mmc5.xlsx-h_all_v2022_1_Hs_symbols-Unnamed_1126
Genes (114): ADAM9, ADTRP, ATXN7L3, B3GALT2, BAK1, BARX2, BRMS1L, CACNB1, CACTIN, CALM1, CALM3, CAPN1, CASK, CCNA1, CD40, CD44, CD6, CD9, CEMIP, CSTPP1, CUL4A, DCTN2, DGAT2, DGKI, DPF2, EIF2AK3, ESPL1, G6PC3, GID4, GPN2, H2AC15, H4C13, HECTD3, IFNK, IL36G, KAT8, KIZ, LEFTY2, LMBR1L, LMO3, LRSAM1, MAGI2, MAP2K2, MAPK12, MBD5, MEIS3, MKKS, MPV17L2, MYOZ2, NBN, NEUROD6, NKX3-2, NOD2, OTUD4, OTULIN, PANK4, PAX5, PDCD5, PICK1, PKIB, PLPP3, PPP1CA, PRNP, PRUNE1, PTCD3, PTEN, PTPN1, RAB6A, RAP1GDS1, RASGRF1, REST, RGMA, RHBG, RP2, RPL23, RPL24, RYR1, SCN1A, SDCBP, SEPTIN7, SERPINB3, SLC11A1, SLC12A2, SLC22A16, SLC33A1, SLC44A2, SLC61A1, SMARCD2, SOS1, SPINT1, SPTB, SREBF1, SRPRA, STXBP1, THRSP, TLR4, TNN, TP53BP1, TRPC5, TSPO, TSSK6, TTK, TWNK, TWSG1, UPB1, UQCC2, XCL1, XKR8, ZBTB14, ZDHHC6, ZGPAT, ZNF10, ZNF280C, ZNF592

Column: mmc5.xlsx-h_all_v2022_1_Hs_symbols-Unnamed_1127
Genes (117): ACKR3, ACTG1, ATP13A1, AXL, B3GALT1, BBS4, BCR, BMP8B, BMPR1A, BSG, CACNB2, CAPN2, CAV1, CAV2, CCAR2, CCDC62, CCDC88A, CCL1, CCNB1, CCT6A, CD34, CHCHD6, CLTCL1, CNGB3, COPB2, CUL3, CX3CL1, CXCL12, DCHS1, DEK, DHX33, DISP1, DOLK, GHRL, GPR37L1, H2AC16, H3C11, HAND2, ISG15, KLF11, LMO4, LOXL4, LRIF1, LRRC8A, MAP2K3, MAP2K4, MAP2K6, MAP4K2, MEAK7, METTL3, MRPL20, MTARC2, NCF2, NEURL1, NKX2-1, NOG, OGFOD1, PDCL3, PKN2, PPBP, PPP1R10, PPP1R3B, PRDM16, PREX2, PSMB9, PSMD10, PSTPIP1, PTAFR, PTGER4, PTPRK, RAB11FIP3, RAC1, RARA, RASGRF2, RBM19, REST, RETN, REV3L, RFX3, RPUSD4, RREB1, RSPO3, RYR2, SARS1, SCEL, SCG5, SCN1B, SIX4, SLIT2, SMARCD3, SOCS5, SOX13, SOX3, SPARCL1, SPHK2, SPP1, SPTBN1, SREBF2, SRGAP3, SSPN, SSR1, SYT12, TBX20, TGFBR1, THOC3, THY1, TP73, TRPM2, TTN, XPR1, ZIC2, ZNF12, ZNF335, ZNF395, ZNF676, ZNF692, ZNHIT3

Column: mmc5.xlsx-h_all_v2022_1_Hs_symbols-Unnamed_1128
Genes (117): ARNT2, ATOH8, AUP1, BCAN, BCL10, BCL3, BMAL2, BMPR1A, BMPR1B, BOK, BRCA1, C5AR1, CACNA2D2, CACNB3, CACNG8, CALM2, CALML5, CAPG, CASK, CASS4, CAV3, CCL2, CD244, CD34, CD3G, CD40LG, CENPO, CHRNA10, COLQ, CUL2, DCTPP1, DMRT3, DNAH11, EFTUD2, ELMO2, ELP2, ENOX1, FNIP1, GPR55, GPSM3, GRIP2, H2AC6, HDAC8, HELZ2, HESX1, HNF1B, HR, IQSEC1, KNTC1, LHX2, LPIN2, LRSAM1, MAP2K5, MAPKAPK2, MEIS3, MESP1, MRPL45, NFATC2, NLRP12, P3H1, PARD3, PELI2, PNPT1, PPP1R15B, PPP1R9B, PPP2CA, PRDM15, PRKAG1, PRL, PRSS2, PSMB10, PTGIR, PTPN2, PTS, PURA, RAB13, RAB39A, RAN, RARB, REEP6, RET, RFC1, ROCK2, RTN4, RYK, RYR3, SARNP, SCART1, SCN2A, SCN3B, SCN8A, SERPING1, SETD3, SGTA, SLC43A1, SMAD2, SMARCE1, SPHK2, SPTBN2, SRF, SSR2, SYN1, TAS2R38, TGFBR2, TIMP3, TM7SF2, TMSB4Y, TPBG, TRIM44, TSC1, TUT7, ULK1, ZNF14, ZNF3, ZNF416, ZNF594, ZNF699

Column: mmc5.xlsx-h_all_v2022_1_Hs_symbols-Unnamed_1129
Genes (117): ACVR2B, ADAMTS9, ADCK1, AGTRAP, AKAP12, AKR1B10, ALG10B, ANKHD1, AP3B1, BAX, BDNF, BMPR1B, C1QBP, CACNB4, CACNG7, CALM3, CARD18, CAT, CAV3, CCL3, CCNC, CCP110, CD14, CD68, CHMP7, CLDN1, COA8, CUL1, DDI2, DIRAS2, DISP1, DMRTA2, DUSP22, DYDC2, ENY2, FASTKD1, FOXJ2, FSD1, FZD1, GALNT11, GCFC2, GPAA1, H2AC4, H2BC9, INPP5K, IQGAP1, ITSN1, KIF14, KMT2E, LPAR2, MFN2, MYOCD, NFE2L2, OTOP2, PARPBP, PBK, PELI1, PFN1, PIGM, PKMYT1, PLGRKT, PLPP1, POLR3D, PPM1F, PPP2CB, PRDM14, PRKAR1A, PRKX, PRNP, PRRT1, PRSS3, PTEN, PTGIS, PTPN6, PURB, RAB27A, RAB3A, RADX, RARG, RELT, RFC4, RFX3, ROCK2, RPL23, RTN4, SCN2B, SCP2, SDC4, SERPINB7, SLC25A27, SLC35D4, SLIT1, SMC1A, SORT1, SOX9, SPDYE14, SPDYE8, SRC, SRF, SRY, SSR3, SYT1, TEAD2, TGFBR3, TMUB2, TNF, TPH1, TRPV5, TSPAN8, TUBG1, TYW1, UXT, ZDHHC18, ZNF250, ZNF446, ZNF708, ZNF8

Column: mmc5.xlsx-h_all_v2022_1_Hs_symbols-Unnamed_1130
Genes (116): ACP4, ACTB, ADI1, ATP5MC3, BRAF, BRCA1, BRCA2, C3, CACNG1, CAPN6, CASK, CASP8, CCL3L1, CD38, CD44, CD83, CHAC1, CNBP, COXFA4L3, CXCL12, CYSLTR2, DNAH7, ENC1, ESAM, EXOC4, FXR1, FZD4, GLIS2, GOLGA6B, GPATCH1, H2AC17, H3C1, HAUS3, HERC2, HNRNPLL, HRH4, IL33, JADE3, JPH2, KCNAB2, LRRC8A, MAFB, MAP3K13, MARK4, MASP1, MGARP, NFIL3, NGB, NKX2-1, NRP1, OPN1MW2, OXSR1, PABPC4, PARD6G, PCGF5, PDXP, PEX2, PGAP3, PGK1, PIK3R3, PLPP2, PRDM16, PRKAR1B, PRKDC, PRMT8, PSENEN, PSMC1, PSMD9, PTGS2, PXK, RAB27B, RAB6A, RALGAPA2, RAPGEF2, RARA, RARRES2, RASSF9, RGMA, RGS2, S100A6, SCN3A, SET, SHQ1, SLC22A2, SLC38A5, SLC4A10, SLF1, SLIT3, SMYD2, SNCA, SNRNP40, SOCS5, SORT1, SOX15, SRR, SSR4, STC2, SYT4, TAS1R2, TBX4, TGM2, TNFRSF1A, TNFSF12, TNN, TRPM4, TSPAN6, TSPYL2, TXN, USP47, UTP6, VPS16, ZNF16, ZNF334, ZNF354A, ZNF79, ZYG11B

Column: mmc5.xlsx-h_all_v2022_1_Hs_symbols-Unnamed_1131
Genes (115): ABCC11, ABCD3, ADAM15, AGK, ANTXR1, AP3B2, ARRDC4, ATF7IP, ATP6V1F, ATXN7L3, BAD, BAK1, BMPR2, CABP5, CCDC47, CCL4, CD4, CD47, CD83, CDCA3, CHMP6, CNTN2, CNTNAP1, COQ3, CREBZF, CRTAM, CTNNBIP1, DDX23, DPM1, DYSF, EDEM1, ELMO2, ELOF1, ELOVL4, ELP1, FGF19, GNPAT, H2AC18, HERC1, HES7, ING5, IRS4, JPH3, KCNAB1, KCNK5, KDM3A, KDM4A, KLF4, KLK7, KMT2E, LATS1, MAGED1, MED12, MMGT1, NFKB2, NHERF1, NKRF, NPAS3, NPEPPS, NR2C2, NRDE2, PARD6B, PCLAF, PGLYRP4, PGM2, PGM5, PLPP3, PLSCR3, PPAN, PRDM14, PROM1, PSMB3, QTGAL, RAB13, RAC1, RB1, RGS4, RING1, RMDN3, RNF125, RNF26, S100A10, S100A9, SAMD4B, SCN4A, SEC14L1, SFRP1, SHH, SLC22A11, SLC22A23, SLC39A10, SLC44A2, SOD1, SP3, SPCS3, SPDYE6, SRF, SSX1, STK16, TAS1R1, TBL1XR1, TCOF1, TH, TLE1, TMSB4X, TNXB, TRIM41, TRIT1, TRPV4, TULP1, UBE2O, ZFP36L1, ZNF10, ZNF17, ZNF681

Column: mmc5.xlsx-h_all_v2022_1_Hs_symbols-Unnamed_1132
Genes (114): ACKR3, ACTB, ACTN2, ADA2, ADAMTS2, ADIPOQ, AGTRAP, AHNAK, ALDH1A2, ARFGEF3, ARHGAP24, ARID4A, AXIN1, BAG3, BIN3, BLM, BRAF, CACNG7, CAMK4, CCAR1, CCAR2, CCL5, CCND2, CCR2, CD19, CD4, CD48, CDC42, CENPN, CER1, CHTF18, CLSTN2, CNNM2, CTAGE1, DERL1, DLGAP5, DMAP1, DPM2, DYNC2H1, EIF5A2, FAIM, FGFBP1, FXR2, GABRQ, GHDC, GJD2, H2AC20, H4C9, HERPUD1, HTRA1, ITGA8, KCNQ5, KLF11, KLF4, LPAR5, LTBP4, MLST8, N4BP1, NFKBIA, OGDHL, OGT, OR5AC2, PELI2, PGR, PPM1B, PPP1R8, PSMC2, PXMP2, QRSL1, RAC1, RAD23A, RINT1, RNF20, RUNX2, S100A13, S100B, SCN1A, SCN4B, SECTM1, SELENON, SENP2, SKAP1, SLC22A16, SLC4A4, SLX4, SNAI2, SOS1, SPAG1, STAT1, STIM1, STOX2, SUPT5H, TBCD, TERF1, THBS1, TLE2, TMEM67, TNF, TNN, TPTE, TPTE2, TRAF6, TTLL11, TYRO3, USP14, VAPA, VPS25, VPS37B, WIPI1, YBX3, ZNF12, ZNF18, ZNF347, ZNF77

Column: mmc5.xlsx-h_all_v2022_1_Hs_symbols-Unnamed_1133
Genes (113): ABCB11, ADAMTS1, ALDH5A1, ALKBH1, ATG12, ATP6V1G1, AURKB, AXIN2, BLK, BRCA2, C3, C3AR1, CCL7, CD27, CDH1, CDK5R2, CDK5RAP2, CPZ, CREB3L2, DCTN5, DDRGK1, DHX16, DOP1B, ELOVL6, EPPK1, ERCC6L, FASTKD1, FGF18, FNIP1, GCM1, GPRC5C, H2AC14, H2BC8, HDAC8, HDAC9, KDM2B, KIF13A, KIF2B, KLHL12, KLHL22, LDB1, LIN28A, MAGOHB, MAPK1, MCOLN1, MRPL33, MS4A1, NAA38, NFKBIL1, NMI, ODAM, OR11H1, OVOL2, PELI1, PEPD, PEX5, PHEX, PLSCR4, PPP2R1A, PRDM10, PRKDC, PROP1, PRTN3, PSMC3, PTBP1, PTGS2, PUM1, RAB11B, RAB9A, RAC2, RAF1, RBBP4, RCOR3, RELN, RHEB, RNF2, RNF40, RP2, RUVBL1, SCN1B, SCN5A, SFRP2, SHISA7, SIGIRR, SLC45A3, SLC46A2, SLF1, SLIT2, SMARCB1, SMOC2, SOS2, SPAG4, SPTLC3, STAT3, STX4, SYNC, TBCE, TERT, THRA, TLE3, TMEM63C, TNFAIP3, TNFSF11, TWNK, TWSG1, UCHL1, VAMP3, VAMP8, VPS52, ZCWPW1, ZNF19, ZNF471, ZNF674

Column: mmc5.xlsx-h_all_v2022_1_Hs_symbols-Unnamed_1134
Genes (114): AIF1L, AJAP1, APOBEC3G, APOL1, APOO, ASH1L, ATP1B1, ATP5IF1, AZU1, BAD, BCL6, BEX4, BTRC, BYSL, CAMK1, CAMK2A, CAPRIN2, CCL19, CCL8, CD1D, CD40, CD81, CDC7, CENPU, CHMP4C, CHRNA10, CLOCK, CRLF2, CUL7, CYSLTR2, DYDC2, FGF16, FIGNL1, GATB, GDPD3, H2BC13, H2BC3, HAVCR2, IFT22, INSM2, ISG15, KCNG4, KCTD17, KLF7, KRIT1, LDB1, LGR6, LHX2, MAPK3, MRPL43, MTSS2, MYO1G, NSD1, NUMB, OR4F17, OTOF, OXR1, PDCD5, PPP2R1B, PPP2R3C, PRDM11, PRKAR2A, PRPF38B, PRSS8, PSMC4, PSMG3, PTEN, PTPRC, PYCR1, RAC3, RAP1GAP, RASSF2, RBBP5, RBL1, RCC2, RPGR, RPL23, SAG, SAR1A, SCN2A, SCN7A, SCO2, SELPLG, SERPINB5, SFPQ, SHISA9, SINHCAF, SMARCA5, SMO, SNX4, SOCS5, SOX4, SPAM1, SS18, STAT5B, STAT6, STX5, TBC1D24, TBX6, THRB, TLE4, TNFAIP6, TRPC5, TRPM7, TTPA, TUBB6, UCN, UNK, VN1R1, ZC3H8, ZMIZ1, ZNF20, ZNF493, ZNF701

Column: mmc5.xlsx-h_all_v2022_1_Hs_symbols-Unnamed_1135
Genes (114): ADGRG6, ALDH18A1, ARV1, ASIC3, ATG16L1, ATXN2, AURKA, B2M, B3GNT4, BABAM2, BAG6, BCHE, BCR, BLK, BSG, C1QBP, C5, CAMK2N2, CBL, CCL11, CCL21, CCND3, CD8B, CDA, CDC45, CDK1, CEMIP, CKMT1A, CNOT12, CREB3L3, DDRGK1, DDX60L, DERL1, DISP2, DMAP1, EIF4A3, FBXO31, FOXL2, GPR68, H2BC15, H4C5, INSM2, KIF20B, LHX5, LIN28A, MAP1S, MAPK7, MESP1, MYOCD, MYOZ1, NCK2, NDEL1, NEXN, NINJ1, NKD1, NKX2-1, NKX3-2, NRP2, NXN, PCDHGC5, PELI1, PER2, PEX7, PHF14, PIGS, PIK3R3, PIWIL2, PPCDC, PRKAR2B, PROX1, PRTN3, PSMC3, PSMC5, RADX, RAPSN, RBBP7, RBL2, RBM4, RCN3, RFK, RPAIN, RUNX1, SCN2B, SCN8A, SELE, SEMA3F, SERPINE2, SLC12A5, SLC39A10, SNAI1, SNAP23, SOX9, STATH, STRADA, SUPT4H1, TBX20, TCF4, TGIF2, TGS1, TIMELESS, TLR4, TMBIM1, TMPRSS4, TMUB1, TNFRSF1A, TNRC18, TTF2, TTR, UBB, UVRAG, ZKSCAN7, ZNF182, ZNF24, ZNF83

Column: mmc5.xlsx-h_all_v2022_1_Hs_symbols-Unnamed_1136
Genes (112): ACTN2, ADIPOQ, AURKC, AZU1, B3GNT5, BAD, BARD1, BCL10, BCL7A, BOLL, C5AR1, CAMK2B, CASP1, CCL13, CD2, CD40, CD70, CDK11B, CDK13, CEACAM1, CELF4, CHMP6, CLEC3B, COPB2, CPLX3, CX3CL1, DYRK3, FBXL15, GFM1, GGTLC3, H2AC8, H2BC14, HEATR1, HINT2, HRH4, KCNB2, KMT2E, LGMN, LGR6, LMO4, MAPK1, MYADM, MYDGF, MYO1G, MZF1, NAF1, NKG7, NRP1, OR4K15, ORMDL3, PCDHGC4, PEX13, PEX16, PIK3CA, POLDIP3, PPP1R9B, PPP2R2B, PRKCA, PRORP, PSMC5, PSMC6, PTAFR, PTGS2, RAB25, RANBP17, RAP1A, RBM4, RNF122, RNF40, RPL11, RSAD1, RTP4, SAV1, SCN3A, SCN9A, SELL, SHROOM4, SLC25A12, SLC4A4, SNCA, SNRK, SNX6, SOX11, SPDYE10, SPINK1, SPOCK2, SQOR, ST3GAL5, SUPT5H, SURF4, SUSD4, TCF3, TEAD2, TLR4, TMEM47, TNFRSF1B, TRAF4, TRIM39, TRIM5, TSPAN6, TTC7A, TTLL7, UCHL1, VAV2, VSIR, WASL, WDR70, ZFP36L2, ZNF22, ZNF415, ZNF577, ZNF729
